Paper: PMC4581027
Gene lists read by software from the paper's tables and supplementary files (Rummagene). Names were converted to human gene symbols, whatever the organism studied; row order is not kept.

Column: rstb20140222supp1.xlsx-Sheet1-Associated_Gene_Name
Caption: Supplementary Table S3
Genes (819): ABCB1, ABL1, ABTB1, ACACA, ACKR3, ACTA2, ADAM12, ADAMTS18, ADGRB1, ADIPOQ, ADPRH, AGTR2, AHRR, AIFM2, AIP, AKAP12, AKR1B1, AKR1B10, AKT1, ALCAM, ALOX15, ALPL, AMER1, AMH, ANP32A, ANP32B, ANP32D, ANXA1, ANXA7, APAF1, APC, APP, AR, ARF1, ARG1, ARHGAP29, ARHGEF12, ARL11, ARL14, ARRB2, ATF3, ATM, ATR, AURKA, AURKB, AXIN1, BAK1, BANP, BAP1, BARD1, BAX, BCAR1, BCL11B, BCL2, BCL3, BCR, BECN1, BEX2, BHLHE41, BICRA, BIK, BIN1, BIRC5, BLCAP, BLM, BMI1, BMP2, BMPR1A, BMPR1B, BNIP3, BRCA1, BRCA2, BRF1, BRMS1, BSG, BTG2, BTG3, BTG4, BTRC, CA12, CA9, CADM1, CADM3, CADM4, CAMTA1, CAPG, CARS1, CASP8, CAV1, CAV2, CAVIN3, CBFA2T3, CBY1, CCDC136, CCN1, CCN2, CCN6, CCNA2, CCNC, CCND1, CCND2, CCND3, CCNDBP1, CCNG1, CD4, CD58, CD59, CD81, CD82, CDC14A, CDC14B, CDC73, CDH1, CDH11, CDH13, CDH19, CDH20, CDH4, CDK1, CDK2, CDK2AP1, CDK2AP2, CDK6, CDKN1A, CDKN1B, CDKN1C, CDKN2A, CDKN2AIP, CDKN2B, CDKN2C, CEACAM1, CERS2, CFL1, CFLAR, CHD5, CHEK2, CHFR, CHL1, CHMP1A, CKAP4, CKS1B, CLCA2, CLDN2, CLSPN, CLU, CMTM5, CNOT7, CNTN4, CNTN6, COP1, COPS2, COQ8A, CPSF3, CREB1, CREBBP, CREBL2, CREG1, CRK, CSF3, CSRNP1, CST5, CST6, CTCF, CTDSPL, CTNNA1, CTNNB1, CTNND1, CUL1, CUL2, CXCL12, CXCR4, CYB561D2, CYBA, CYGB, CYLD, CYP27B1, DAB2IP, DAPK1, DCC, DDX5, DHX34, DHX9, DIDO1, DIRAS1, DIRAS3, DKK1, DKK3, DLC1, DLEC1, DLG3, DLGAP5, DLK1, DMTF1, DNAJA3, DNAJB4, DNAJC11, DNMT1, DNMT3B, DOK1, DOT1L, DPH1, DPP4, DRAM1, DRC4, DRG1, DUSP6, E2F1, E2F2, E2F3, E2F5, E2F6, EAF2, ECRG4, ECT2, EDA2R, EDN1, EDN2, EEF1A1, EEF1E1, EFNA5, EGF, EGFR, EGLN1, EGR1, EGR2, EHF, EIF2AK2, EIF2S1, EIPR1, ELOA, ELOB, ELOC, ENC1, ENO1, EPAS1, EPB41, EPB41L3, EPHB2, EPHB4, ERAP1, ERAP2, ERBB2, ERLIN1, ERRFI1, ESR1, ESR2, ETS2, EXT1, EXT2, EXTL3, EZH2, F3, FABP3, FAS, FAT1, FAT2, FAT4, FAU, FBLN1, FBXO31, FBXO32, FBXW7, FGF1, FH, FHIT, FLCN, FLI1, FLNA, FLT3, FOXA2, FOXC1, FOXO1, FOXO3, FOXP1, FOXP3, FRK, FYRD1, G3BP1, G3BP2, GABARAP, GADD45G, GADD45GIP1, GAK, GALR1, GAS1, GGNBP2, GJA1, GJB2, GLIPR1, GNMT, GPC3, GPRC5A, GRP, GSDME, GSK3B, GSTP1, GTF2E1, GTPBP4, GTSE1, HACE1, HBP1, HDAC1, HDAC2, HDAC3, HECA, HIC1, HIF1A, HIF1AN, HIPK2, HLTF, HOPX, HOXA5, HOXB13, HPGD, HRAS, HTATIP2, HTRA1, HTRA2, HTRA3, HUWE1, HYAL1, HYAL3, ID4, IDH1, IER3, IFNB1, IFNG, IGF1, IGF1R, IGF2R, IGFBP1, IGFBP3, IGFBP4, IGFBP5, IGFBP6, IGFBP7, IGFBPL1, IKBKE, IKZF2, IKZF3, IL10, IL17A, IL17RD, IL1B, IL2, IL24, IL2RA, IL6, ING1, ING3, ING4, INHA, INHBA, INPP4B, INTS6, IRAG1, IRF1, IRF3, IRF8, IRS1, ISG15, ISOC2, ITGA5, ITGAV, ITGB1, JADE1, JAK2, JDP2, JUP, KAT2B, KAT5, KCNRG, KDM3B, KDM5B, KDM8, KIF1B, KISS1, KISS1R, KIT, KL, KLF10, KLF4, KLF5, KLF6, KLK10, KLK11, KLK6, KMT2A, KMT2B, KNL1, KRAS, KSR1, L3MBTL1, LAMA5, LATS1, LATS2, LCN2, LDOC1, LETMD1, LGI1, LIF, LIMD1, LLGL1, LOX, LRIG3, LRP1B, LRRC3B, LSAMP, LTF, LYPD1, LZTS1, LZTS2, MAD1L1, MAL, MAML1, MAP1B, MAP2K2, MAP2K4, MAP3K4, MAP3K7, MAP4K1, MAPK1, MAPK14, MAPK3, MAPK8, MAPK9, MAPRE3, MBD2, MCC, MCPH1, MDC1, MDH1, MDM2, MDM4, MED23, MEF2C, MEN1, MET, MIPOL1, MLH1, MMP2, MOAP1, MPP3, MSANTD3, MSH2, MSMB, MT1G, MTAP, MTHFR, MTOR, MTUS1, MTUS2, MVP, MXD1, MXI1, MYC, MYCN, MYO18B, NACC1, NBN, NDN, NDRG1, NDRG2, NDRG4, NEK8, NEO1, NF1, NF2, NFKB1, NFKB2, NFKBIA, NFYA, NGFR, NHERF1, NIT1, NIT2, NKX3-1, NME2, NOG, NOP53, NOS2, NOX1, NOX4, NPM1, NPRL2, NR0B2, NR4A1, NR4A3, NRP1, NRSN2, NTN1, NTRK1, NUDT2, NUP98, ONECUT1, OPCML, OSM, PACRG, PAEP, PALB2, PANX2, PARK7, PARP1, PARVG, PAWR, PAX4, PAX6, PBRM1, PCBP4, PCDH10, PCGF2, PCLAF, PDCD1, PDCD4, PDGFRL, PDLIM4, PDX1, PEBP1, PEG3, PERP, PES1, PF4, PFN1, PGR, PHB1, PHLDA2, PHOX2A, PIDD1, PIK3C3, PIK3CA, PITX1, PKD1, PKN3, PLA2R1, PLAAT2, PLAAT3, PLAAT4, PLAGL1, PLCD1, PLCE1, PLEKHO1, PLK1, PLK4, PLXNC1, PML, POU1F1, POU2F3, POU6F2, PPAN, PPARA, PPARD, PPFIA1, PPM1A, PPM1D, PPM1L, PPP1R1B, PPP2R1B, PPP2R2B, PRDM1, PRDM2, PRDM4, PRICKLE1, PRKAR1A, PRKCD, PRKN, PRL, PRMT5, PROC, PRODH, PROX1, PRR5, PRX, PSMC3, PTCH1, PTCH2, PTEN, PTGES, PTGS2, PTH1R, PTMA, PTPRD, PTPRG, PTPRJ, PTPRK, PTPRO, PYHIN1, RAF1, RALA, RALGDS, RAP1GAP, RARB, RARG, RASA1, RASAL1, RASL10A, RASL10B, RASL11A, RASSF1, RASSF2, RASSF4, RASSF5, RASSF6, RB1, RB1CC1, RBAK, RBBP4, RBBP5, RBBP6, RBBP7, RBBP8, RBL1, RBL2, RBM4, RBM5, RBP1, RECK, RELA, RET, RGMA, RHOA, RHOB, RINT1, RNASEL, RND3, RNF139, RNF40, RNF6, RORA, RPL10, RPS6KA6, RRM1, RTN4, RUNX1, RUNX3, S100A11, S100A2, S100A4, S100B, SAFB, SAFB2, SAPCD2, SASH1, SCGB3A1, SCRIB, SDC2, SDCBP, SDHB, SEC14L2, SEL1L, SEMA3B, SENP1, SERPINB2, SET, SF3B4, SFN, SFRP1, SFRP5, SHH, SHPRH, SIAH1, SIRT1, SIRT2, SIRT3, SKI, SLC39A1, SLC4A1, SLC67A1, SLIT2, SMAD2, SMAD3, SMAD4, SMAD5, SMARCA2, SMARCA4, SMARCB1, SMARCE1, SMO, SMYD4, SOCS1, SOCS3, SOD2, SOX4, SOX7, SP1, SPINT2, SPN, SPP1, SPRY2, SRC, SRPX, SSBP2, ST13, ST14, ST7, ST7L, STARD8, STAT3, STAT5A, STEAP3, STIM1, STK11, STK3, STK4, STMN1, SUFU, SUMO1, SUPT7L, SUZ12, SYK, SYNPO2, SYT13, SYVN1, TADA3, TAGLN, TARBP2, TBK1, TCEAL7, TCF3, TCF4, TCHP, TCL1A, TES, TFAP2A, TGFB1, TGFBI, THSD1, THY1, TIGAR, TIMP3, TJP1, TLR2, TLR4, TMEFF2, TMPRSS11A, TNFAIP3, TNFRSF10A, TNFRSF10B, TNFSF10, TNK2, TNS1, TNS2, TNS3, TOPBP1, TOPORS, TP53, TP53BP1, TP53BP2, TP53I11, TP53I3, TP63, TP73, TPM1, TPTE, TRAF1, TRAF6, TRIM3, TRIM35, TRIM8, TRRAP, TSC1, TSC2, TSC22D1, TSPAN32, TSPYL2, TSSC4, TUSC1, TUSC2, TUSC3, UBE2D1, UBE2D2, UBE2D3, UBE2I, UBE3A, UBE4B, UCHL1, UHRF1, UNC5A, UNC5B, UNC5C, UPP1, UVRAG, VBP1, VHL, VPS53, VTCN1, WASL, WDR11, WFDC1, WIF1, WNK2, WNT5A, WRN, WT1, WTAP, WWOX, XAF1, XDH, XRCC1, YAP1, YEATS4, YWHAB, YWHAE, YWHAG, YWHAH, YWHAQ, YWHAZ, ZBTB16, ZBTB18, ZBTB33, ZBTB7A, ZC3H10, ZC3H12D, ZDHHC2, ZFHX3, ZIC1, ZMYND10, ZMYND8, ZNF185, ZYX

Column: rstb20140222.nxml--gene
Caption: more paralagous genes (i.e. at least four extra copies relative to the human genome) (**table 2**)  Tumour-suppressor genes amplified in non-human mammals. This list includes all tumour-suppressor genes that we found to have at least four additional copies (i.e. five total copies) in mammalian genomes based on the ‘one: many’ orthologue annotation provided by EnsemblFBXO31TP53IL6LCN2CTGFING4ALOX15MALMSMBguinea pigAKR1B10LIFAfrican elephantTCEB2TNFRSF 10ATNFRSF 10BAKR1B1SLIT2CST5IFNB1squirrelS100A11
Genes (17): AKR1B1, AKR1B10, ALOX15, CCN2, CST5, ELOB, FBXO31, IFNB1, IL6, ING4, LCN2, LIF, MAL, MSMB, S100A11, SLIT2, TP53
